Paper: PMC12541620
Gene lists read by software from the paper's tables and supplementary files (Rummagene). Names were converted to human gene symbols, whatever the organism studied; row order is not kept.

Column: main.nxml-Table_1-Image_1
Genes (8): C2 C3 C4A C5 C6 C7 C9 CD80

Column: mmc1.pdf-10-Target
Genes (9): CYP1A2 CYP2A6 CYP2B6 CYP2C19 CYP2C8 CYP2C9 CYP2D6 CYP2E1 CYP3A4
